Paper: PMC10652123 (part 4 of 4)
Source: Rummagene, which extracts columns of genes from supplementary tables. Genes are given as human symbols even where the study used another organism, and not in the table's order.

Column: mmc2.xlsx-S28-Unnamed_1
Caption: participant characteristics, genotype and phenotype information, quality control, and imputation can be found in **Table S1**  Tables S1–S42
Genes (547): AACS AARS2 ABCB9 ABCC10 ABCG2 ABHD14A ABHD14B ABLIM1 ACADVL ACAP1 ACKR5 ACTR8 ACY1 ADIPOQ ADRB1 AEBP2 AFAP1L2 AGAP2 AGFG1 AHSG AIPL1 ALAS1 ALOX12 ALOX12B ALOX15B ALOXE3 ANAPC5 ANKRD27 ANKRD52 APOF ARHGAP9 ARHGEF15 ARHGEF25 ARL15 ARL6IP4 ASGR1 ASGR2 ATMIN ATP1B2 ATP23 ATP5F1B ATP6V0A2 AURKB AVIL B3GNT4 B4GALNT1 BACC1 BAP1 BAZ2A BCL6 BCL6B BCL7A BCO1 BICRAL BLOC1S1 BMAL1 BORCS6 BPNT1 BRI3BP BTBD10 C16orf46 C17orf100 C1orf115 CACNA1D CALCA CALCB CAMKK2 CAPN11 CASP7 CCDC186 CCDC42 CCDC62 CCDC92 CCNO CD63 CD68 CDC20B CDC5L CDH13 CDK2 CDK2AP1 CDK4 CDYL2 CEBPA CEBPG CENPN CEP89 CFAP251 CHD3 CHDH CHRNB1 CHST8 CLDN7 CLEC10A CLIP1 CMC2 CMIP CNPY2 CNPY3 CNTROB COL4A3 COL4A4 COPB1 COQ10A COXFA4L2 CRIP3 CRYGS CS CTC1 CTDNEP1 CTDSP2 CUL7 CUL9 CYB5D1 CYP27B1 CYP2R1 DCAF1 DCLRE1A DCP1A DCTN2 DDIT3 DDX55 DENR DGKA DGKG DHX29 DHX37 DIABLO DLG4 DLK2 DMP1 DNAH1 DNAH10 DNAH2 DNAJB11 DNAJC14 DNPH1 DOCK10 DPY19L3 DRC5 DSPP DTX3 DUSP7 DVL2 DYNLRB2 EEF1AKMT3 EFNB3 EIF2B1 EIF4A1 EIF4A2 EIF5A ELP5 EPRS1 ERBB3 ESM1 ESYT1 ETV5 FAAP24 FAM13A FAR1 FBXO39 FETUB FGF11 FST FXR2 GABARAP GAN GARRE1 GCSH GDF11 GLI1 GLS2 GLT8D1 GLYCTK GNL3 GNMT GOLT1B GPATCH1 GPI GPR62 GPRIN3 GPS2 GPX8 GRM2 GTF2H3 GTPBP2 GUCY2D GYS2 GZMA GZMK HABP2 HCAR1 HCAR2 HCAR3 HERC3 HERC5 HERC6 HES7 HIP1R HLX HPD HRG HSBP1 HSD17B11 HSD17B2 HSD17B6 HSP90AB1 HSPB3 IAPP IARS2 IBSP IGF2BP2 IKZF4 IL17RB IL23A IL31 INHBC INHBE INSC IQCF1 IQCF2 IQCF3 IQCF5 IQCF6 IRS1 ITGA1 ITGA2 ITGA7 ITIH1 ITIH3 ITIH4 KCNAB3 KCNJ8 KCTD11 KCTD15 KDM2B KDM6B KIAA0753 KIF5A KLC4 KLHDC3 KMT5A KNG1 KNTC1 KRABD2 LDHB LIPH LRATD2 LRP1 LRP3 LRRC43 LRRC73 LSM14A LYPLAL1 MAD2L1BP MANF MARK1 MASP1 MBD6 MBTPS1 MCIDAS MEA1 MED31 MEPE METTL1 MFF MIP MLXIP MLYCD MMP19 MMRN1 MOCS2 MORN3 MPDU1 MPHOSPH6 MPHOSPH9 MRPL14 MRPL2 MRPS18A MTREX MTRFR MTSS1 MUSTN1 MYH10 MYL6 MYL6B MYO1A NAA38 NAB2 NABP2 NACA NAP1L5 NCOR2 NDEL1 NDUFB9 NDUFS4 NECAB2 NEK4 NEMP1 NEURL4 NFKBIE NHLRC2 NISCH NLGN2 NRAP NSMCE2 NT5DC2 NUDT19 NUDT9 NXPH4 NYAP2 ODF4 OGFOD2 OR10A7 OR10P1 OR2AP1 OR6C1 OR6C2 OR6C3 OR6C4 OR6C6 OR6C65 OR6C68 OR6C70 OR6C74 OR6C75 OR6C76 OR9K2 ORAI1 ORMDL2 OS9 OSGIN1 PA2G4 PAN2 PARP3 PBRM1 PCBP4 PDCD2L PDCD5 PDE3A PDE3B PELO PEPD PER1 PEX39 PEX6 PFAS PHF23 PHF7 PIGY PIMREG PIP4K2C PITPNM2 PITPNM3 PKD2 PLCG2 PLEKHA5 PLEKHS1 PMEL POC1A POLH POLR1C POLR2A PPM1K PPM1M PPP2R5D PRIM1 PRKCD PRPH2 PSMA1 PSMD9 PTCRA PTGES3 PTH PTK7 PYM1 PYROXD1 PYURF R3HDM2 RAB3GAP2 RAB5B RAD54L2 RANGRF RBM15B RBMS2 RDH16 RDH5 RECQL RFC4 RFLNA RFT1 RGS9BP RHBDD1 RHOF RHPN2 RILPL1 RILPL2 RNASEK RNF139 RNF222 RNF34 RNF41 RPL26 RPL29 RPL39L RPL41 RPL7L1 RPS26 RRAS2 RRP15 RRP36 RRP9 RSPH9 RSRC2 RTP1 RTP2 RTP4 SARNP SAT2 SBNO1 SCARB1 SCGB2B2 SDR42E1 SDR9C7 SELENOK SEMA3G SENP2 SENP3 SETD1B SFMBT1 SHBG SHMT2 SLC13A5 SLC16A11 SLC16A13 SLC19A3 SLC22A7 SLC25A35 SLC29A1 SLC2A4 SLC30A10 SLC35B2 SLC35G6 SLC38A8 SLC39A5 SLC7A10 SLC7A9 SLCO1A2 SLCO1B1 SLCO1B3 SLCO1C1 SMARCC2 SNCA SNRNP35 SNX18 SOX15 SPARCL1 SPATS1 SPCS1 SPDYE4 SPEM1 SPEM2 SPP1 SPRYD4 SPX SQLE SRF SST ST6GAL1 STAB1 STAC3 STAT2 STAT6 STIMATE SUOX TAC3 TATDN1 TBCC TBCCD1 TCF7L2 TCTN2 TDRD1 TDRD12 TEKT1 TEX264 TGFB2 TIGD2 TIMELESS TJAP1 TKT TLR9 TM4SF20 TMED2 TMEM102 TMEM107 TMEM120B TMEM151B TMEM256 TMEM41A TMEM63B TMEM65 TMEM88 TMEM95 TMT1B TNFSF12 TNFSF13 TNK1 TNNC1 TP53 TRA2B TRAPPC1 TRIB1 TSFM TSPAN31 TTBK1 TWF2 TXNDC17 TYW2 UBA2 UBC UBR2 UQCC5 VAMP2 VEGFA VPS33A VPS37B VWA2 WASHC5 WDR82 WDR88 WRAP53 WTIP XAF1 XPO5 YBX2 YIPF3 ZBTB39 ZBTB4 ZC3H10 ZCCHC8 ZNF181 ZNF302 ZNF318 ZNF507 ZNF572 ZNF599 ZNF664

Column: mmc2.xlsx-S31-Unnamed_0
Caption: participant characteristics, genotype and phenotype information, quality control, and imputation can be found in **Table S1**  Tables S1–S42
Genes (649): AACS AARS2 ABCB9 ABCC10 ABCG2 ABHD14A ABHD14B ABLIM1 ABTB3 ACADVL ACAP1 ACKR5 ACSL5 ACTR8 ACY1 ADIPOQ ADRB1 AEBP2 AFAP1L2 AGAP2 AGFG1 AHCYL1 AHSG AIPL1 AKNAD1 ALAS1 ALOX12 ALOX12B ALOX15B ALOXE3 ALX3 AMIGO1 AMPD2 ANKRD27 ANKRD52 APOF ARHGAP9 ARHGEF15 ARHGEF25 ARL15 ARL6IP4 ASCL4 ASGR1 ASGR2 ATE1 ATMIN ATP1B2 ATP23 ATP5F1B ATP6V0A2 ATXN7L2 AURKB AVIL B3GNT4 B4GALNT1 BACC1 BAG3 BAP1 BAZ2A BCL6 BCL6B BCL7A BCO1 BICRAL BLOC1S1 BORCS6 BPNT1 BRI3BP BTBD10 C16orf46 C17orf100 C1orf115 CACNA1D CALCA CALCB CAPN11 CASP7 CCDC186 CCDC62 CCDC92 CCL20 CCNO CD53 CD63 CD68 CDC20B CDC5L CDH13 CDK2 CDK2AP1 CDK4 CDYL2 CEBPA CEBPG CELSR2 CENPN CEP89 CEPT1 CFAP251 CFAP276 CHD3 CHDH CHI3L2 CHIA CHRNB1 CHST8 CIMAP3 CKAP4 CLCC1 CLDN7 CLEC10A CLIP1 CMC2 CMIP CMKLR1 CNKSR3 CNPY2 CNPY3 CNTROB COL4A3 COL4A4 COPB1 COQ10A COXFA4L2 CRIP3 CRY1 CRYGS CS CSF1 CTC1 CTDNEP1 CTDSP2 CUL7 CUL9 CYB561D1 CYB5D1 CYP27B1 CYP2R1 DAW1 DCAF1 DCLRE1A DCP1A DCTN2 DDIT3 DDX55 DENND2D DENR DGKA DGKG DHX29 DHX37 DIABLO DLG4 DLK2 DMP1 DNAH1 DNAH10 DNAH2 DNAJB11 DNAJC14 DNPH1 DPY19L3 DRAM2 DRC5 DSPP DTX3 DUSP7 DVL2 DYNLRB2 EEF1AKMT3 EEIG2 EFNB3 EIF2B1 EIF4A1 EIF4A2 EIF5A ELAPOR1 ELP5 EPRS1 EPS8L3 ERBB3 ESM1 ESYT1 ETV5 FAAP24 FAM13A FAR1 FBXO39 FBXO5 FETUB FGF11 FGFR2 FHIP2A FICD FNDC7 FST FXR2 GABARAP GAN GARRE1 GCSH GDF11 GLI1 GLS2 GLT8D1 GLYCTK GNAI3 GNAT2 GNL3 GNMT GOLT1B GPATCH1 GPI GPR61 GPR62 GPRIN3 GPS2 GPSM2 GPX8 GRM2 GSTM1 GSTM2 GSTM3 GSTM4 GSTM5 GTF2H3 GTPBP2 GUCY2D GYS2 GZMA GZMK HABP2 HCAR1 HCAR2 HCAR3 HENMT1 HERC3 HERC5 HERC6 HES7 HIP1R HPD HRG HSBP1 HSD17B11 HSD17B13 HSD17B2 HSD17B6 HSDL1 HSP90AB1 HSPB3 IAPP IARS2 IBSP IGF2BP2 IKZF4 IL17RB IL23A IL31 INHBC INHBE INPP5F INSC IPCEF1 IQCF1 IQCF2 IQCF3 IQCF5 IQCF6 IRS1 ISCU ITGA1 ITGA2 ITGA7 ITIH1 ITIH3 ITIH4 KCNA10 KCNA2 KCNA3 KCNAB3 KCNC4 KCNJ8 KCTD11 KCTD15 KDM6B KIAA0753 KIF5A KLC4 KLHDC3 KMT5A KNG1 KNTC1 KRABD2 LAMTOR5 LDHB LIPH LRATD2 LRIF1 LRP1 LRP3 LRRC43 LRRC73 LSM14A LYPLAL1 MAD2L1BP MANF MAP3K13 MARCHF9 MARK1 MASP1 MBD6 MBTPS1 MCIDAS MCMBP MEA1 MED31 MEPE METTL1 MFF MIP MLXIP MLYCD MMP19 MMRN1 MOCS2 MORN3 MPDU1 MPHOSPH6 MPHOSPH9 MRPL14 MRPL2 MRPS18A MTARC1 MTARC2 MTERF2 MTREX MTRF1L MTRFR MTSS1 MUSTN1 MYBPHL MYCT1 MYH10 MYL6 MYL6B MYO1A NAA38 NAB2 NABP2 NACA NAP1L5 NCOR2 NDEL1 NDUFB9 NDUFS4 NECAB2 NEK4 NEMP1 NEURL4 NEUROD4 NFKBIE NHLRC2 NISCH NLGN2 NRAP NSMCE2 NSMCE4A NT5DC2 NUAK1 NUDT19 NUDT9 NXPH4 NYAP2 ODF4 OGFOD2 OPRM1 OR10A7 OR10P1 OR2AP1 OR6C1 OR6C2 OR6C3 OR6C4 OR6C6 OR6C65 OR6C68 OR6C70 OR6C74 OR6C75 OR6C76 OR9K2 ORAI1 ORMDL2 OS9 OSGIN1 OVGP1 PA2G4 PAN2 PARP3 PBRM1 PCBP4 PDCD2L PDCD5 PDE3A PDE3B PELO PEPD PER1 PEX39 PEX6 PFAS PHF23 PHF7 PIGY PIMREG PIP4K2C PITPNM2 PITPNM3 PKD2 PLCG2 PLEKHA5 PLEKHS1 PLPP4 PMEL POC1A POLH POLR1C POLR2A POLR3B PPM1K PPM1M PPP2R5D PRDM4 PRIM1 PRKCD PROK1 PRPF38B PRPH2 PSMA1 PSMA5 PSMD9 PSRC1 PTCRA PTGES3 PTH PTK7 PWP1 PYM1 PYROXD1 PYURF R3HDM2 RAB3GAP2 RAB5B RAD54L2 RANGRF RBM15 RBM15B RBMS2 RDH16 RDH5 RECQL RFC4 RFLNA RFT1 RFX4 RGS10 RGS17 RGS9BP RHBDD1 RHOF RHPN2 RIC8B RILPL1 RILPL2 RNASEK RNF139 RNF222 RNF41 RPL26 RPL29 RPL39L RPL41 RPL7L1 RPS26 RRAS2 RRP15 RRP36 RRP9 RSPH9 RSRC2 RTP1 RTP2 RTP4 SARNP SART3 SAT2 SBNO1 SCARB1 SCGB2B2 SDR42E1 SDR9C7 SEC23IP SELENOK SEMA3G SENP2 SENP3 SETD1B SFMBT1 SHBG SHMT2 SLC13A5 SLC16A11 SLC16A13 SLC16A4 SLC19A3 SLC22A7 SLC25A35 SLC29A1 SLC2A4 SLC30A10 SLC35B2 SLC35G6 SLC38A8 SLC39A5 SLC6A17 SLC7A10 SLC7A9 SLCO1A2 SLCO1B1 SLCO1B3 SLCO1C1 SMARCC2 SNCA SNRNP35 SNX18 SORT1 SOX15 SPARCL1 SPATS1 SPCS1 SPEM1 SPEM2 SPP1 SPRYD4 SPX SQLE SRF SST ST6GAL1 STAB1 STAC3 STAT2 STAT6 STIMATE STRIP1 STXBP3 SUOX SYNE1 SYPL2 TAC3 TAF13 TATDN1 TBCC TBCCD1 TCF7L2 TCP11L2 TCTN2 TDRD1 TDRD12 TECTB TEKT1 TEX264 TGFB2 TIAL1 TIGD2 TIMELESS TJAP1 TKT TLR9 TM4SF20 TMED2 TMEM102 TMEM107 TMEM119 TMEM120B TMEM151B TMEM167B TMEM256 TMEM263 TMEM41A TMEM63B TMEM65 TMEM88 TMEM95 TMT1B TNFSF12 TNFSF13 TNK1 TNNC1 TP53 TRA2B TRAPPC1 TRIB1 TRUB1 TSFM TSPAN31 TTBK1 TWF2 TXNDC17 TYW2 UBA2 UBC UBL4B UBR2 UQCC5 VAMP2 VEGFA VIP VPS33A VPS37B VTI1A VWA2 WASHC5 WDR11 WDR47 WDR77 WDR82 WDR88 WRAP53 WSCD1 WSCD2 WTIP XAF1 XPO5 YBX2 YIPF3 ZBTB39 ZBTB4 ZC3H10 ZCCHC8 ZDHHC6 ZNF181 ZNF302 ZNF318 ZNF507 ZNF572 ZNF599 ZNF664

Column: mmc2.xlsx-S32-Unnamed_0
Caption: participant characteristics, genotype and phenotype information, quality control, and imputation can be found in **Table S1**  Tables S1–S42
Genes (550): AACS AARS2 ABCB9 ABCC10 ABCG2 ABHD14A ABHD14B ABLIM1 ACADVL ACAP1 ACKR5 ACTR8 ACY1 ADIPOQ ADRB1 AEBP2 AFAP1L2 AGAP2 AGFG1 AHSG AIPL1 ALAS1 ALOX12 ALOX12B ALOX15B ALOXE3 ANAPC5 ANKRD27 ANKRD52 APOF ARHGAP9 ARHGEF15 ARHGEF25 ARL15 ARL6IP4 ASGR1 ASGR2 ATMIN ATP1B2 ATP23 ATP5F1B ATP6V0A2 AURKB AVIL B3GNT4 B4GALNT1 BACC1 BAP1 BAZ2A BCL6 BCL6B BCL7A BCO1 BICRAL BLOC1S1 BMAL1 BORCS6 BPNT1 BRI3BP BTBD10 C16orf46 C17orf100 C1orf115 CACNA1D CALCA CALCB CAMKK2 CAPN11 CASP7 CCDC186 CCDC42 CCDC62 CCDC92 CCNO CD63 CD68 CDC20B CDC5L CDH13 CDK2 CDK2AP1 CDK4 CDYL2 CEBPA CEBPG CENPN CEP89 CFAP251 CHD3 CHDH CHRNB1 CHST8 CLDN7 CLEC10A CLIP1 CMC2 CMIP CNPY2 CNPY3 CNTROB COL4A3 COL4A4 COPB1 COQ10A COXFA4L2 CRIP3 CRYGS CS CTC1 CTDNEP1 CTDSP2 CUL7 CUL9 CYB5D1 CYP27B1 CYP2R1 DCAF1 DCLRE1A DCP1A DCTN2 DDIT3 DDX55 DENR DGKA DGKG DHX29 DHX37 DIABLO DLG4 DLK2 DMP1 DNAH1 DNAH10 DNAH2 DNAJB11 DNAJC14 DNPH1 DOCK10 DPY19L3 DRC5 DSPP DTX3 DUSP7 DVL2 DYNLRB2 EEF1AKMT3 EFNB3 EIF2B1 EIF4A1 EIF4A2 EIF5A ELP5 EPRS1 ERBB3 ESM1 ESYT1 ETV5 FAAP24 FAM13A FAR1 FBXO39 FETUB FGF11 FST FXR2 GABARAP GAN GARRE1 GCSH GDF11 GLI1 GLS2 GLT8D1 GLYCTK GNL3 GNMT GOLT1B GPATCH1 GPI GPR62 GPRIN3 GPS2 GPX8 GRM2 GTF2H3 GTPBP2 GUCY2D GYS2 GZMA GZMK HABP2 HCAR1 HCAR2 HCAR3 HERC3 HERC5 HERC6 HES7 HIP1R HLX HPD HRG HSBP1 HSD17B11 HSD17B2 HSD17B6 HSP90AB1 HSPB3 IAPP IARS2 IBSP IGF2BP2 IKZF4 IL17RB IL23A IL31 INHBC INHBE INSC IQCF1 IQCF2 IQCF3 IQCF5 IQCF6 IRS1 ITGA1 ITGA2 ITGA7 ITIH1 ITIH3 ITIH4 KCNAB3 KCNJ8 KCTD11 KCTD15 KDM2B KDM6B KIAA0753 KIF5A KLC4 KLHDC3 KMT5A KNG1 KNTC1 KRABD2 LDHB LIPH LRATD2 LRP1 LRP3 LRRC43 LRRC73 LSM14A LYPLAL1 MAD2L1BP MANF MARCHF9 MARK1 MASP1 MBD6 MBTPS1 MCIDAS MEA1 MED31 MEPE METTL1 MFF MIP MLXIP MLYCD MMP19 MMRN1 MOCS2 MORN3 MPDU1 MPHOSPH6 MPHOSPH9 MRPL14 MRPL2 MRPS18A MTARC1 MTARC2 MTREX MTRFR MTSS1 MUSTN1 MYH10 MYL6 MYL6B MYO1A NAA38 NAB2 NABP2 NACA NAP1L5 NCOR2 NDEL1 NDUFB9 NDUFS4 NECAB2 NEK4 NEMP1 NEURL4 NFKBIE NHLRC2 NISCH NLGN2 NRAP NSMCE2 NT5DC2 NUDT19 NUDT9 NXPH4 NYAP2 ODF4 OGFOD2 OR10A7 OR10P1 OR2AP1 OR6C1 OR6C2 OR6C3 OR6C4 OR6C6 OR6C65 OR6C68 OR6C70 OR6C74 OR6C75 OR6C76 OR9K2 ORAI1 ORMDL2 OS9 OSGIN1 PA2G4 PAN2 PARP3 PBRM1 PCBP4 PDCD2L PDCD5 PDE3A PDE3B PELO PEPD PER1 PEX39 PEX6 PFAS PHF23 PHF7 PIGY PIMREG PIP4K2C PITPNM2 PITPNM3 PKD2 PLCG2 PLEKHA5 PLEKHS1 PMEL POC1A POLH POLR1C POLR2A PPM1K PPM1M PPP2R5D PRIM1 PRKCD PRPH2 PSMA1 PSMD9 PTCRA PTGES3 PTH PTK7 PYM1 PYROXD1 PYURF R3HDM2 RAB3GAP2 RAB5B RAD54L2 RANGRF RBM15B RBMS2 RDH16 RDH5 RECQL RFC4 RFLNA RFT1 RGS9BP RHBDD1 RHOF RHPN2 RILPL1 RILPL2 RNASEK RNF139 RNF222 RNF34 RNF41 RPL26 RPL29 RPL39L RPL41 RPL7L1 RPS26 RRAS2 RRP15 RRP36 RRP9 RSPH9 RSRC2 RTP1 RTP2 RTP4 SARNP SAT2 SBNO1 SCARB1 SCGB2B2 SDR42E1 SDR9C7 SELENOK SEMA3G SENP2 SENP3 SETD1B SFMBT1 SHBG SHMT2 SLC13A5 SLC16A11 SLC16A13 SLC19A3 SLC22A7 SLC25A35 SLC29A1 SLC2A4 SLC30A10 SLC35B2 SLC35G6 SLC38A8 SLC39A5 SLC7A10 SLC7A9 SLCO1A2 SLCO1B1 SLCO1B3 SLCO1C1 SMARCC2 SNCA SNRNP35 SNX18 SOX15 SPARCL1 SPATS1 SPCS1 SPDYE4 SPEM1 SPEM2 SPP1 SPRYD4 SPX SQLE SRF SST ST6GAL1 STAB1 STAC3 STAT2 STAT6 STIMATE SUOX TAC3 TATDN1 TBCC TBCCD1 TCF7L2 TCTN2 TDRD1 TDRD12 TEKT1 TEX264 TGFB2 TIGD2 TIMELESS TJAP1 TKT TLR9 TM4SF20 TMED2 TMEM102 TMEM107 TMEM120B TMEM151B TMEM256 TMEM41A TMEM63B TMEM65 TMEM88 TMEM95 TMT1B TNFSF12 TNFSF13 TNK1 TNNC1 TP53 TRA2B TRAPPC1 TRIB1 TSFM TSPAN31 TTBK1 TWF2 TXNDC17 TYW2 UBA2 UBC UBR2 UQCC5 VAMP2 VEGFA VPS33A VPS37B VWA2 WASHC5 WDR82 WDR88 WRAP53 WTIP XAF1 XPO5 YBX2 YIPF3 ZBTB39 ZBTB4 ZC3H10 ZCCHC8 ZNF181 ZNF302 ZNF318 ZNF507 ZNF572 ZNF599 ZNF664

Column: mmc2.xlsx-S33-Unnamed_0
Caption: participant characteristics, genotype and phenotype information, quality control, and imputation can be found in **Table S1**  Tables S1–S42
Genes (146): ABHD14A ABHD14B ACSL1 ACTR8 ACY1 ADIPOQ AGFG1 AHSG ALAS1 ANKRD37 ANKRD42 ATG10 BAP1 BCL6 BCO1 CACNA1D CASP3 CCDC110 CCDC90B CDH13 CENPU CFAP96 CFAP97 CHDH CMIP COL4A3 COL4A4 CRYGS CYP4V2 DCAF1 DDIAS DGKG DNAH1 DNAJB11 DUSP7 EDIL3 EIF4A2 ENPP6 EPHA3 ETV5 F11 FAM149A FAM181B FAT1 FETUB GAN GLT8D1 GLYCTK GNL3 GPR62 GRM2 GTF2A1 HAPLN1 HELT HRG HSBP1 HSD17B2 HSDL1 IGF2BP2 IL17RB IQCF1 IQCF2 IQCF3 IQCF5 IQCF6 IRF2 IRS1 ITIH1 ITIH3 ITIH4 KLKB1 KNG1 LIPH LRP2BP MANF MAP3K13 MASP1 MBTPS1 MFF MLYCD MPHOSPH6 MTNR1A MUSTN1 NECAB2 NEK4 NISCH NT5DC2 NYAP2 OSGIN1 PARP3 PBRM1 PCBP4 PCF11 PDLIM3 PHF7 PLCG2 POC1A PPM1M PRCP PRIMPOL PRKCD RAB30 RAD54L2 RFC4 RFT1 RHBDD1 RPL29 RPL39L RPS23 RRP9 RTP1 RTP2 RTP4 SDR42E1 SEL1L SELENOK SEMA3G SENP2 SFMBT1 SLC19A3 SLC25A4 SLC38A8 SNX25 SORBS2 SPCS1 SST ST6GAL1 STAB1 STIMATE STON2 TBCCD1 TEX264 TKT TLR3 TLR9 TM4SF20 TMEM167A TMEM41A TNNC1 TRA2B TWF2 UFSP2 UQCC5 VCAN WDR82 XRCC4

Column: mmc2.xlsx-S33-Unnamed_1
Caption: participant characteristics, genotype and phenotype information, quality control, and imputation can be found in **Table S1**  Tables S1–S42
Genes (148): ABHD14A ABHD14B ACSL1 ACTR8 ACY1 ADIPOQ AGFG1 AHSG ALAS1 ANKRD37 ANKRD42 ATG10 BAP1 BCL6 BCO1 CACNA1D CASP3 CCDC110 CCDC90B CDH13 CENPU CFAP96 CFAP97 CHDH CMIP COL4A3 COL4A4 CRYGS CYP4V2 DCAF1 DCP1A DDIAS DGKG DNAH1 DNAJB11 DUSP7 EDIL3 EIF4A2 ENPP6 EPHA3 ETV5 F11 FAM149A FAM181B FAT1 FETUB GAN GLT8D1 GLYCTK GNL3 GPR62 GRM2 GTF2A1 HAPLN1 HELT HRG HSBP1 HSD17B2 HSDL1 IGF2BP2 IL17RB IQCF1 IQCF2 IQCF3 IQCF5 IQCF6 IRF2 IRS1 ITIH1 ITIH3 ITIH4 KLKB1 KNG1 LIPH LRP2BP MANF MAP3K13 MASP1 MBTPS1 MFF MLYCD MPHOSPH6 MTNR1A MUSTN1 NECAB2 NEK4 NISCH NT5DC2 NYAP2 OSGIN1 PARP3 PBRM1 PCBP4 PCF11 PDLIM3 PHF7 PLCG2 POC1A PPM1M PRCP PRIMPOL PRKCD RAB30 RAD54L2 RBM15B RFC4 RFT1 RHBDD1 RPL29 RPL39L RPS23 RRP9 RTP1 RTP2 RTP4 SDR42E1 SEL1L SELENOK SEMA3G SENP2 SFMBT1 SLC19A3 SLC25A4 SLC38A8 SNX25 SORBS2 SPCS1 SST ST6GAL1 STAB1 STIMATE STON2 TBCCD1 TEX264 TKT TLR3 TLR9 TM4SF20 TMEM167A TMEM41A TNNC1 TRA2B TWF2 UFSP2 UQCC5 VCAN WDR82 XRCC4

Column: mmc2.xlsx-S34-Unnamed_1
Caption: participant characteristics, genotype and phenotype information, quality control, and imputation can be found in **Table S1**  Tables S1–S42
Genes (32): AHRR BRD9 C5orf58 CCDC127 CEP72 CLPTM1L DOCK2 EXOC3 FOXI1 INSYN2B IRX4 KCNMB1 LCP2 LPCAT1 LRRC14B MRPL36 NDUFS6 NKD2 PDCD6 SDHA SLC12A7 SLC6A18 SLC6A19 SLC6A3 SLC9A3 SLIT3 SPDL1 TERT TPPP TRIP13 ZDHHC11 ZDHHC11B

Column: mmc2.xlsx-S35-Unnamed_1
Caption: participant characteristics, genotype and phenotype information, quality control, and imputation can be found in **Table S1**  Tables S1–S42
Genes (59): AGO2 BLK C8orf74 CA8 CCN4 CHD7 CHRAC1 CLDN23 COLEC10 CTSB DEFB130A DEFB134 DEFB135 DEFB136 DENND3 DNAAF11 DSCC1 EFR3A ENPP2 ERI1 FAM167A FDFT1 GATA4 GPR20 HHLA1 KCNK9 KCNQ3 MAK16 MAL2 MFHAS1 MTMR9 NDRG1 NEIL2 NRG1 OC90 PHF20L1 PINX1 POFUT3 PPP1R3B PRAG1 PRSS55 PTK2 PTP4A3 RAB2A RNF122 RP1L1 SAMD12 SLA SLC35G5 SLC45A4 SOX7 ST3GAL1 TAF2 TG TMEM71 TNFRSF11B TRAPPC9 TTI2 XKR6

Column: mmc2.xlsx-S36-Unnamed_1
Caption: participant characteristics, genotype and phenotype information, quality control, and imputation can be found in **Table S1**  Tables S1–S42
Genes (279): AARS2 ABCC10 ABHD16A ABRACL ADAT2 ADGRG6 AGER AGPAT1 AIF1 AIG1 AKAP7 APOBEC2 APOM ARG1 ATF6B ATG5 ATP6V1G2 BAG6 BCLAF1 BEND3 BICRAL BLOC1S5 BMP6 BRD2 BTNL2 BYSL C2 C4A C4B C6orf132 C6orf15 C6orf47 C6orf58 CAGE1 CALHM4 CALHM5 CALHM6 CAPN11 CCDC28A CCHCR1 CCN2 CCND3 CDC5L CDKAL1 CDSN CENPW CFB CITED2 CLIC1 CNPY3 COL10A1 CRIP3 CSNK2B CTAGE9 CUL7 CUL9 CYP21A2 DAAM2 DCBLD1 DDAH2 DDX39B DLK2 DNPH1 DRC5 DSE DSP DXO E2F3 ECHDC1 ECT2L EEF1E1 EGFL8 EHMT2 ENPP1 ENPP3 EPB41L2 FAM162B FBXO5 FKBPL FOXP4 FRK FRS3 FUCA2 GJE1 GNMT GOPC GPANK1 GPRC6A GPSM3 GTPBP2 GUCA1A GUCA1B HDAC2 HDGFL1 HECA HINT3 HIVEP2 HLA-B HLA-C HLA-DMA HLA-DMB HLA-DOA HLA-DOB HLA-DPA1 HLA-DPB1 HLA-DQA1 HLA-DQA2 HLA-DQB1 HLA-DQB2 HLA-DRA HLA-DRB1 HLA-DRB5 HSP90AB1 HSPA1A HSPA1B HSPA1L ID4 IFNGR1 IL20RA IL22RA2 KIAA0408 KLC4 KLHDC3 KPNA5 LAMA4 LRFN2 LRRC73 LSM2 LST1 LTA LTB LY6G5B LY6G5C LY6G6C LY6G6D LY6G6F LY86 MAD2L1BP MAP3K5 MAP7 MARCKS MBOAT1 MCCD1 MDFI MEA1 MED20 MED23 MICA MICB MOCS1 MOXD1 MPIG6B MRPL14 MRPL2 MRPS10 MRPS18A MSH5 MTCL3 MTFR2 MTRES1 MTRF1L MYCT1 NCOA7 NCR2 NCR3 NELFE NEU1 NFKBIE NFKBIL1 NFYA NMBR NOTCH4 NT5DC1 NUS1 OARD1 OLIG3 OR2A4 PBX2 PDSS2 PEX3 PEX39 PEX6 PEX7 PGC PHACTR2 POLH POLR1C POU5F1 PPP2R5D PPT2 PRDM1 PRICKLE4 PRL PRPH2 PRRC2A PRRT1 PSMB8 PSMB9 PSORS1C1 PSORS1C2 PTCRA PTK7 QRSL1 REPS1 RFPL4B RFX6 RGS17 RIOK1 RNF146 RNF5 ROS1 RPL7L1 RREB1 RRP36 RSPH4A RSPH9 RSPO3 RTN4IP1 RWDD1 SAPCD1 SCML4 SEC63 SKIC2 SLC22A7 SLC29A1 SLC35B2 SLC35D3 SLC44A4 SMLR1 SNRNP48 SOBP SOX4 SPATS1 SRF SSR1 SYNE1 TAF8 TAP1 TAP2 TBCC TCF19 TFEB TJAP1 TMEM151B TMEM63B TNF TNFAIP3 TNXB TOMM6 TRAPPC3L TREM1 TREM2 TREML1 TREML2 TREML4 TRERF1 TRMT11 TSBP1 TSPO2 TSPYL1 TSPYL4 TTBK1 TXLNB TXNDC5 UBR2 UNC5CL USP49 VARS1 VEGFA VGLL2 VIP VTA1 VWA7 WHR1 XPO5 YIPF3 ZBTB12 ZNF318 ZUP1

Column: mmc2.xlsx-S39-Unnamed_0
Caption: participant characteristics, genotype and phenotype information, quality control, and imputation can be found in **Table S1**  Tables S1–S42
Genes (34): ADIPOQ ADRB1 AKT1 CMIP CSF1R DOK1 EGFR ELP5 FAM13A FGFR2 FLT1 FST GNL3 GRB10 GRB2 INS INSR IRS1 IRS2 JAK2 KDR PBRM1 PDE3A PDGFB PEPD PIK3CA PIK3R1 PSMD8 PTPN11 SOCS3 SRC STAT3 TRIB1 VEGFA

Column: mmc2.xlsx-S39-Unnamed_1
Caption: participant characteristics, genotype and phenotype information, quality control, and imputation can be found in **Table S1**  Tables S1–S42
Genes (43): ADIPOQ ADRB1 AKT1 CCDC92 CDH13 CEBPG CMIP CSF1 CSF1R DOK1 EGFR FAM13A FGFR2 FLT1 FST GNL3 GRB10 GRB2 HCAR2 INS INSR IRS1 IRS2 JAK2 KDR LYPLAL1 PBRM1 PDE3A PDGFB PEPD PIK3CA PIK3R1 PSMD8 PTPN11 RFC4 RGS17 RIC8B SPRYD4 SRC STAT3 TRIB1 VEGFA ZNF664

Column: mmc2.xlsx-S40-Unnamed_0
Caption: participant characteristics, genotype and phenotype information, quality control, and imputation can be found in **Table S1**  Tables S1–S42
Genes (42): ADIPOQ ADIPOR1 ADIPOR2 AKT1 CSF1 CSF1R DOK1 EGF EGFR FLT1 FLT4 FST GRB2 INS INSR IRS1 IRS2 JAK2 JAK3 KDR LEP LEPR MAPK1 MAPK3 PDE3A PDGFB PDGFRB PGF PIK3CA PIK3R1 PRKAA2 PRKAB2 PTPN11 RHOA SHC1 SOCS3 SRC STAT3 STAT5B TNF VEGFA VEGFB

Column: mmc2.xlsx-S42-Unnamed_0
Caption: participant characteristics, genotype and phenotype information, quality control, and imputation can be found in **Table S1**  Tables S1–S42
Genes (118): ADIPOQ ADRA2A ADRA2C ADRB1 ADRB2 ADRB3 AKT1 AKT3 ARNT BCAR1 CAV1 CBL CDH13 CEBPB CEBPG CMIP CREBBP CSF1 CSF1R CSF2 CXCL8 DOK1 EGF EGFR ELP5 EP300 FAM13A FLT1 FLT4 FST FYN GNAI1 GNAZ GNL3 GRB2 GSK3A GSK3B HIF1A HLA-DRA HLA-DRB1 HRAS HSP90AA1 IFNG IGF1R IL11 IL15 IL1A IL1B IL2 IL6 IL7 INHBA INHBB INS INSR IRS1 IRS2 IRS4 JAK1 JAK2 JAK3 KDR LCK LEP LEPR LYN MAPK1 MAPK3 MAPK8 MTOR NOS3 NRP1 NRP2 PBRM1 PDE3A PDGFB PDGFRB PDPK1 PEPD PGF PIK3CA PIK3CB PIK3R1 PIK3R2 PRKCZ PSMD8 PTPN1 PTPN11 RAF1 RFC2 RFC3 RFC4 RFC5 RGS17 RHOA RPA1 RPA2 RPS6KB1 SHC1 SLC2A4 SOCS1 SOCS3 SOS1 SRC STAT1 STAT3 STAT5A STAT5B TGFB1 TGFB2 TGFB3 TGFBR2 TNF TRIB1 VEGFA VEGFB VEGFC VEGFD

Column: mmc2.xlsx-S42-Unnamed_1
Caption: participant characteristics, genotype and phenotype information, quality control, and imputation can be found in **Table S1**  Tables S1–S42
Genes (116): ADIPOQ ADRA2A ADRA2C ADRB1 ADRB2 AKT1 AKT3 ARNT BCAR1 CAV1 CBL CCDC92 CDH13 CEBPB CEBPG CMIP CREBBP CSF1 CSF1R CSF2 CTDNEP1 CXCL8 DOK1 EGF EGFR FAM13A FLT1 FLT4 FST FYN GNAI1 GNAZ GNL3 GRB2 GSK3A GSK3B HCAR2 HIF1A HLA-DRB1 HRAS HSP90AA1 IFNG IGF1R IL15 IL1A IL2 IL6 INHBA INHBB INS INSR IRS1 IRS2 IRS4 JAK1 JAK2 JAK3 KDR LCK LEP LEPR LYN LYPLAL1 MAPK1 MAPK3 MAPK8 MTOR NAP1L5 NOS3 NRP1 NRP2 PBRM1 PDE3A PDGFB PDGFRB PDPK1 PEPD PGF PIK3CA PIK3CB PIK3R1 PRKCZ PSMD8 PTPN1 PTPN11 RAF1 RBMS2 RFC2 RFC3 RFC4 RFC5 RGS17 RHOA RIC8B RPA1 RPA2 RPS6KB1 SHC1 SOCS1 SOCS3 SOS1 SPRYD4 SRC STAT1 STAT3 STAT5A STAT5B TGFB1 TGFB2 TGFB3 TGFBR2 TNF TRIB1 VEGFA VEGFB ZNF664
